Paper: PMC12881686
Gene lists read by software from the paper's tables and supplementary files (Rummagene). Names were converted to human gene symbols, whatever the organism studied; row order is not kept.

Column: main.nxml-Table_1-Genes_Indicated_Isoforms_Are_for_the_3_-UTR
Genes (48): PTEN, CD274, CD47, TERF1, MAPK8, CTLA4, GPR183, NOTCH2, CDK2, ADAM10, BAK1, DCK, MAP2K6, ICOSLG, SMARCA4, CASP9, AICDA, CD28, CASP6, BTLA, BCL2L2, WEE1, DPP8, FOXO3, APAF1, TP53INP1, SMAD1, MSH2, MAPK14, SMAD3, BID, FOS, CASP3, TSC1, MSH6, GATA3, INPP5D, JAK2, SMAD2, RAD51, MLH1, BIRC3, SOCS1, MALT1, MYD88, CDKN1B, MAPK10, GNA13

Column: main.nxml-Table_1-Encoded_Proteins
Genes (37): FOXO3, CD28, TET2, WEE1, BTLA, SOCS1, GATA3, BCL2, NOTCH2, CD47, SMAD3, MAPK10, BAK1, RAD51, MAP2K6, ADAM17, JAK2, TP53INP1, SMAD2, DCK, MLH1, MSH2, GNA13, CDK2, MALT1, FOS, BID, MYD88, PTEN, ADAM10, PPM1D, BCL2L2, DPP8, SMAD1, TSC1, APAF1, MSH6
